Paper: PMC10053147 (part 2 of 5)
Gene lists read by software from the paper's tables and supplementary files (Rummagene). Names were converted to human gene symbols, whatever the organism studied; row order is not kept.

Column: 13059_2023_2898_MOESM3_ESM.xlsx-CRISPRa-Gene
Genes (1412): ABHD8, ABI3BP, ABRAXAS1, ACAT1, ACO2, ACOT12, ACTN1, ADAM15, ADAM29, ADAMTS15, ADAMTS9, ADAP2, ADCY3, ADCY9, ADGRA2, ADGRD2, ADGRG7, ADIPOR1, ADRB3, ADSL, ADSS1, AFF4, AHI1, AHRR, AKAP1, AKAP12, AKAP7, AKAP9, AKR1C1, AKR1C2, AKR1C3, AKR1C4, AKR1C8, AKT1, AKTIP, ALK, ALS2CL, ALX1, AMDHD2, AMFR, ANKFN1, ANKIB1, ANKLE1, ANKRD16, ANKRD34A, ANKRD34B, ANKRD35, ANKRD55, ANO1, ANO8, ANP32E, ANXA11, ANXA13, AOPEP, AOX1, AP2A2, AP4B1, AP5B1, APC, APH1A, APLNR, APOBEC3A, APOBEC3B, APOBEC3D, APOBEC3F, APOC1, AQP4, AQR, ARCN1, ARHGAP18, ARHGAP27, ARHGAP32, ARHGDIB, ARHGEF19, ARID2, ARL17A, ARL17B, ARL8B, ARMC3, ARMC6, ARPC2, ARRDC3, ASB13, ASB4, ASCC2, ASCL2, ASTN2, ATAD2, ATAD5, ATE1, ATF4, ATF7IP, ATG10, ATM, ATP13A1, ATP2B4, ATP5F1A, ATP5ME, ATP6V0A1, ATR, ATXN1, ATXN10, ATXN7, AZGP1, AZI2, AZIN1, B2M, B3GNT2, B3GNT4, BABAM1, BAG3, BAIAP2L2, BANF1, BARX2, BAZ1B, BBS1, BBS2, BCKDHB, BCL2L15, BDH2, BECN1, BEST2, BHLHE40, BICDL1, BMI1, BOLA1, BORCS8, BORCS8-MEF2B, BRCA1, BRCA2, BRD9, BRF2, BRIP1, BRIX1, BRMS1, BTN2A1, BTN2A2, BTN3A1, BTN3A2, BZW1, C11orf65, C11orf68, C16orf95, C1QTNF1, C21orf91, C22orf31, C5orf15, CACNA1A, CADPS, CALML3, CALML5, CALR, CANT1, CAPNS2, CARD10, CASD1, CASKIN1, CASP10, CASP8, CASZ1, CATSPER2, CATSPERB, CATSPERT, CAVIN1, CBX2, CBX4, CBX6, CBX8, CBY1, CCDC117, CCDC12, CCDC127, CCDC170, CCDC18, CCDC38, CCDC40, CCDC43, CCDC87, CCDC88C, CCDC91, CCHCR1, CCND1, CCNE1, CCNF, CCR10, CCR2, CCT3, CCT4, CCT6A, CCT7, CCT8, CD151, CD160, CD2, CD274, CD58, CDC25A, CDC27, CDC40, CDC5L, CDCA7, CDCA7L, CDH1, CDH2, CDHR5, CDK4, CDK5RAP3, CDKAL1, CDKN2A, CDYL2, CEND1, CENPO, CENPS, CENPS-CORT, CES1, CFAP251, CFL1, CFLAR, CHD1L, CHD4, CHD9, CHEK1, CHEK2, CHID1, CHML, CHMP2A, CHMP6, CHN2, CHST9, CIART, CIB4, CILP2, CIMIP2C, CIROZ, CITED4, CKMT2, CKS1B, CLBA1, CLEC18A, CLIP4, CLK1, CLK2, CLPTM1L, CLTC, CMC1, CMC2, CMSS1, CMTR2, CNTD1, CNTNAP1, COA3, COASY, COIL, COL1A2, COL26A1, COL8A1, COMMD3, COMMD3-BMI1, COMP, COPA, COPB1, COPE, COPS2, COPS4, COPS6, COPS8, COPZ1, COQ2, COQ5, CORO7, CORO7-PAM16, COX11, COX6A1, CPLX1, CPNE1, CPOX, CPSF2, CPT1A, CPVL, CRACR2B, CREB5, CREBBP, CRHR1, CRIP2, CRISPLD1, CRLF1, CRLF3, CRTC1, CSDE1, CSE1L, CSNK1E, CSRP1, CST6, CTDNEP1, CTLA4, CTSD, CTSW, CUL5, CUX1, CXXC4, CYBRD1, CYP2D7, CYP51A1, DAND5, DAP3, DCAF17, DCAKD, DCBLD2, DCLRE1B, DCPH1, DCST2, DDA1, DDAH1, DDB1, DDR1, DDX10, DDX18, DDX46, DDX49, DDX51, DEAF1, DESI1, DFFA, DGKQ, DGLUCY, DHFR, DHPS, DHRS3, DHX29, DLGAP2, DLX1, DLX2, DNAAF19, DNAJA3, DNAJC1, DNAJC27, DNAL4, DNASE1, DNASE2, DNM2, DNMT3A, DPM3, DRAP1, DRD4, DUSP4, DYDC2, DYNC1H1, DYNC1I2, DYNLL1, DYNLRB2, E2F3, EBF1, EBLN1, ECT2, ECT2L, EDEM1, EDEM2, EDN1, EEF1AKMT2, EEF2, EFEMP2, EFNA1, EFNA3, EFNA4, EFR3B, EFTUD2, EHBP1L1, EHD1, EIF1AD, EIF2B4, EIF2S2, EIF3A, EIF3B, EIF3D, EIF3F, EIF3G, EIF3H, EIF3I, EIF4A3, ELK3, ELL, ENDOV, ENPP7, ENTREP3, EOMES, EP300, EPB41L4A, EPB41L5, EPS8L2, ERAP1, ERAP2, ERBB2, ERCC1, ERGIC2, ERH, ERLIN2, ESR1, ESRRG, ETF1, ETNK2, EVI2B, EWSR1, EXO1, EXOSC10, EXPH5, EZH1, FAM114A1, FAM149B1, FAM174B, FAM91A1, FANCC, FANCM, FAR2, FARSA, FAT4, FBH1, FBLN1, FBLN5, FBXO16, FBXO31, FBXO32, FBXO8, FBXW12, FBXW9, FDPS, FERMT1, FES, FGF10, FGFR2, FH, FIBP, FILIP1L, FIS1, FKBP8, FLACC1, FLI1, FLOT1, FMNL1, FMOD, FNDC3B, FOXA1, FOXC2, FOXI1, FOXL1, FRY, FSCN2, FSTL4, FTO, FTSJ3, FURIN, G6PC3, GABBR1, GAD1, GADD45GIP1, GAL, GALNT16, GAPT, GAR1, GATA3, GATAD1, GATAD2A, GATC, GATD1, GBA1, GCAT, GCDH, GCN1, GDAP2, GDF15, GDF9, GDI2, GET3, GFOD1, GFUS, GHDC, GHR, GHSR, GLI2, GLIS2, GMIP, GNL3, GOLGA5, GOLT1A, GON4L, GORASP2, GOSR1, GOT1L1, GPATCH2, GPBP1, GPBP1L1, GPCPD1, GPR156, GPR37L1, GPR68, GRHL2, GSDME, GSE1, GSK3B, GSTCD, GSTM1, GSTM2, GSTM3, GSTM4, GSTM5, GTF2IRD2B, GTF3C4, GTPBP1, GTPBP10, GTPBP3, H2AC20, H2AC21, H2AX, H2BC13, H2BC21, H2BC5, H4C13, H4C15, H4C16, HABP2, HAO2, HAPLN4, HAT1, HAUS8, HCFC1R1, HCN1, HCN3, HCRT, HDDC3, HEATR1, HELQ, HEPACAM2, HEXIM1, HIBADH, HIPK1, HJV, HLA-A, HLF, HMOX2, HNF4G, HNRNPC, HNRNPK, HNRNPM, HNRNPU, HOMER3, HOOK2, HPSE, HRAS, HRK, HROB, HS2ST1, HSF2, HSPA13, HSPA4, HSPA9, HSPE1, HTRA1, HYCC2, ID4, IER2, IER3, IFI30, IFNE, IFNGR1, IFNGR2, IFT172, IGFBP5, IGSF21, IL15RA, IL2RA, IL6ST, IMP3, INF2, INHBB, INSL3, INTS12, INTS9, IPO9, IQCN, IRF1, IRF2, IRF8, IRGQ, IRX3, IRX4, IRX5, IRX6, ISL1, IST1, ISYNA1, ITGA10, ITGA6, ITPK1, ITPR1, ITSN2, IYD, JADE2, JAK1, JAK2, JAZF1, JOSD1, JUNB, JUND, KANSL1, KARS1, KAT5, KCNH4, KCNJ4, KCNK7, KCNN4, KCNQ1, KCNU1, KCTD1, KDM6B, KHDC4, KIF7, KISS1, KLC1, KLF1, KLF4, KLF5, KLHDC10, KLHDC4, KLHDC7A, KLHL18, KLHL26, KLHL38, KLHL42, KLHL5, KMO, KPNB1, KRAS, KREMEN1, KRIT1, KRTCAP2, KXD1, KYAT3, L3MBTL3, LAD1, LAMA2, LGALS3BP, LGMN, LGR6, LIN54, LIX1L, LMO4, LMX1B, LNP1, LPAR2, LPCAT1, LPCAT2, LRATD2, LRRC14B, LRRC2, LRRC25, LRRC37A, LRRC37A2, LRRC3B, LRRC41, LRRC56, LRRC8B, LRRD1, LRRIQ1, LRRN2, LSM11, LSM4, LSM6, LSP1, LTO1, LURAP1, LYL1, LYPD5, MACROD1, MAEA, MAFF, MAGI3, MAN1A2, MAN2B1, MAN2C1, MANSC4, MAP1LC3A, MAP1LC3B, MAP1LC3B2, MAP1S, MAP3K1, MAP3K11, MAPT, MASP2, MAST1, MAST3, MAU2, MBLAC2, MCC, MCHR1, MCM8, MCUR1, MDC1, MDM4, MED13L, MED21, MEF2B, MEFV, MEI1, MEOX1, MEP1B, METAP2, METTL5, METTL8, MICALL1, MIEF1, MIER3, MIPOL1, MKLN1, MKRN1, MLLT10, MLX, MMD, MMP24, MOAP1, MOB2, MPP4, MRE11, MRPL10, MRPL23, MRPL34, MRPL49, MRPS18C, MRPS30, MRPS31, MRPS35, MRTFA, MSI1, MSTO1, MTERF1, MTHFD1L, MTHFSD, MTMR11, MTREX, MTX1, MUC1, MUC2, MUC6, MUS81, MUTYH, MYC, MYCT1, MYEOV, MYO9B, MYRF, NACA, NACC1, NAGLU, NAPA, NAPG, NBEAL2, NBPF10, NBPF12, NCAN, NCOA1, NDUFA13, NDUFB1, NDUFB3, NEBL, NEDD8, NEK10, NET1, NF1, NF2, NFASC, NFE2L1, NFIX, NIBAN3, NIF3L1, NIT2, NKX2-1, NKX2-8, NLRC5, NMNAT1, NNT, NOL12, NOL7, NPAT, NPHP3, NPM1, NPTXR, NR1H3, NR2C2AP, NR2F1, NR2F6, NRBF2, NRIP1, NSF, NSMCE2, NSUN2, NSUN4, NTAQ1, NTHL1, NTN4, NUDT13, NUDT17, NUDT21, NUP107, NUP133, NUP205, NUP42, NUP54, NUP93, NUP98, NXF1, NXNL1, OCEL1, OGFOD1, OLA1, OPTC, OR14J1, OR2A7, OR2J2, ORC2, OSR1, OTUD7B, OVOL1, OXLD1, PABPN1, PACS1, PAIP1, PALB2, PALM3, PAM16, PAPPA, PAX9, PBRM1, PBX4, PCBD2, PCNP, PCNX3, PDCD1, PDCD5, PDE4D, PDE4DIP, PDLIM4, PDPK1, PDZK1, PEG10, PEX1, PEX11B, PEX14, PFDN2, PFKFB3, PGLS, PGPEP1, PHB1, PHB2, PHF5A, PHLDA3, PHTF1, PIAS3, PICK1, PIDD1, PIGH, PIK3C2B, PIK3CA, PIK3R3, PILRA, PILRB, PINLYP, PITPNB, PKD1, PKLR, PKP1, PLA2G1B, PLA2G6, PLAUR, PLD1, PLEKHA1, PLEKHA6, PLEKHD1, PLEKHF1, PLEKHH1, PLEKHH3, PLEKHM1, PLEKHO1, PLEKHS1, PLOD2, PLPBP, PLVAP, PMF1, PNPLA2, PNPO, PODXL, POGLUT3, POLR1G, POLR1H, POLR2D, POLR2F, POLR2I, POLR2J, POLR2L, POLR3C, POLR3G, POLR3GL, POMC, POMGNT1, PON2, PPA2, PPFIA1, PPIE, PPIL3, PPM1K, PPM1N, PPP1CB, PPP1R12B, PPP1R12C, PPP1R13L, PPP1R15B, PPP1R9A, PPP2R1A, PPP2R1B, PPP4R3A, PRC1, PRDX2, PRICKLE2, PRKAB2, PRKCQ, PRKRIP1, PRMT7, PRPF19, PRPF3, PRPF31, PRPF38A, PRPF8, PRUNE1, PSMA1, PSMA2, PSMA3, PSMA6, PSMB2, PSMB3, PSMB7, PSMB8, PSMB9, PSMC1, PSMC2, PSMC3IP, PSMC4, PSMD1, PSMD11, PSMD6, PSMD7, PSME3, PSORS1C1, PSORS1C2, PTDSS2, PTEN, PTGER1, PTH1R, PTHLH, PTPN22, PTPN23, PTPN4, PTPRK, PVR, PXN, PYY, RAB11FIP1, RAB35, RAB3A, RAB5C, RAD23A, RAD23B, RAD50, RAD51B, RAD51C, RAD54L, RALB, RAMP2, RAN, RANBP9, RAPGEF4, RARA, RASA2, RASA4, RASSF7, RB1, RBL2, RBM17, RBM19, RBM48, RBM4B, RBM6, RBM8A, RBMXL1, RBP7, RBX1, RCCD1, RECQL, RELA, RELL1, REN, RETREG1, RETREG3, REX1BD, RFX1, RFXANK, RGS17, RHBDD3, RHOD, RHOF, RIC8A, RIN3, RMND1, RNASEH2A, RNASEH2C, RNF135, RNF139, RNF213, RNF7, RNPEP, RPA1, RPA2, RPGRIP1L, RPL10A, RPL11, RPL12, RPL13, RPL14, RPL18, RPL18A, RPL19, RPL23A, RPL24, RPL26, RPL27, RPL3, RPL31, RPL32, RPL34, RPL35, RPL36, RPL37, RPL37A, RPL38, RPL4, RPL5, RPL6, RPL7, RPL7A, RPLP0, RPLP2, RPN2, RPS11, RPS13, RPS14, RPS15, RPS15A, RPS17, RPS18, RPS19, RPS20, RPS23, RPS24, RPS27A, RPS3, RPS3A, RPS5, RPS6, RPS6KA5, RPS7, RPS8, RPS9, RPSA, RRM1, RSBN1, RTBDN, RTN2, RUMY2, RUSC1, RUVBL1, RUVBL2, SACK1A, SAMD3, SAMD9, SAMSN1, SART1, SART3, SCAMP3, SCAMP5, SCARA5, SCT, SCTR, SCYL1, SDC1, SDHA, SDHB, SEC22B, SEC31A, SEM1, SETBP1, SETD2, SETD9, SF3A1, SF3A2, SF3B1, SF3B2, SF3B3, SF3B4, SF3B5, SFMBT2, SFPQ, SGCE, SGSM3, SH3TC2, SHISA8, SIPA1, SIRT4, SIRT5, SIVA1, SKIC8, SKIDA1, SLC12A7, SLC14A2, SLC16A1, SLC22A5, SLC25A12, SLC25A13, SLC25A17, SLC25A21, SLC25A22, SLC25A26, SLC25A42, SLC26A1, SLC27A1, SLC30A8, SLC37A3, SLC38A10, SLC39A9, SLC4A7, SLC50A1, SLC6A15, SLC6A18, SLC6A19, SLC6A2, SLC6A3, SLX4, SMAD4, SMARCAL1, SMC3, SMG9, SMIM7, SMIM8, SMN2, SNRNP200, SNRNP27, SNRPD1, SNRPD2, SNRPE, SNTN, SNU13, SNUPN, SNX32, SOX13, SOX4, SP3, SP5, SPATA17, SPATA18, SPC24, SPDEF, SPDYA, SPPL2C, SPRING1, SRCAP, SREBF2, SRFBP1, SRGAP2C, SRL, SRM, SRSF1, SRSF3, SRSF9, SSBP2, SSBP4, ST13, STAT1, STAT5A, STAT5B, STH, STK10, STK11, STK38L, STRADB, STT3B, STX10, STXBP4, SUB1, SUDS3, SUGP1, SUGP2, SULT4A1, SUN2, SUPT5H, SUPT6H, SUPV3L1, SURF1, SYCE2, SYMPK, SYNE1, SYNPR, SYT8, TAB2, TACC2, TALDO1, TAP1, TAP2, TAPBPL, TARDBP, TASOR2, TAX1BP1, TBC1D1, TBC1D16, TBC1D23, TBC1D24, TBC1D31, TBX3, TBX5, TC2N, TCAF1, TCF7L2, TEF, TEFM, TENT5A, TENT5C, TERT, TET2, TFAP2A, TFAP2C, TFAP4, TFG, TFIP11, TFPI2, TGFBR2, THBS3, THOC5, THOC7, TIMM10, TLCD5, TLK1, TLR1, TLR10, TM6SF2, TMC4, TMEM101, TMEM161A, TMEM167A, TMEM184B, TMEM185B, TMEM237, TMEM244, TMEM245, TMEM254, TMEM45A, TMEM59L, TMEM69, TMEM80, TMIE, TMPRSS6, TNC, TNFRSF13C, TNFSF10, TNNI1, TNNT3, TNPO2, TNS1, TOB2, TOMM70, TOP2B, TOX3, TP53, TP53BP1, TPP2, TRAK2, TRAP1, TRAPPC2L, TRIAP1, TRIL, TRIM26, TRIM27, TRIM32, TRIM33, TRIM4, TRIM46, TRIOBP, TRIP13, TRIP6, TRIR, TRMT1, TRMT61B, TRMU, TRPS1, TRPT1, TSPAN1, TSPAN19, TSPAN4, TSPAN5, TSSK6, TTC28, TTC7B, TTLL12, TUBA1B, TUBAL3, TUBG1, TUBG2, TUBGCP2, TXNIP, TYW2, U2AF1, U2AF2, UBA52, UBD, UBE2T, UBLCP1, UCN3, UNC13A, UNC45A, UPF1, UQCRH, UQCRQ, URI1, USHBP1, USP19, USP25, USP39, UVSSA, VANGL1, VASN, VASP, VCAN, VCP, VDAC1, VEZT, VGLL3, VPS25, VPS33B, VPS45, VPS51, VPS52, WARS2, WDR12, WDR43, WDR83, WDR83OS, WNK4, WNT3, WNT7B, XAB2, XBP1, XPNPEP3, XPO1, XRCC2, XRCC5, XRCC6, XRN1, YAP1, YBEY, YJEFN3, YJU2B, YWHAZ, YY1, ZBTB2, ZBTB38, ZBTB7B, ZC3H11A, ZC3HC1, ZCCHC10, ZCCHC24, ZCCHC9, ZFP36L1, ZFPM2, ZFR, ZFYVE26, ZHX1, ZHX2, ZKSCAN8, ZMIZ1, ZNF101, ZNF155, ZNF165, ZNF207, ZNF222, ZNF230, ZNF234, ZNF283, ZNF284, ZNF311, ZNF322, ZNF334, ZNF354A, ZNF404, ZNF500, ZNF506, ZNF652, ZNF697, ZNF703, ZNF714, ZNF75A, ZNF786, ZNF823, ZNF90, ZNF93, ZNRF3, ZSCAN23, ZSCAN29, ZSCAN31, ZSWIM5

Column: 13059_2023_2898_MOESM3_ESM.xlsx-CRISPRqtl-Gene_Target; 13059_2023_2898_MOESM7_ESM.xlsx-Enhancer_peaks-CRISPR_Screen_Hit
Genes (16): ADCY3, ATF7IP, ATM, ATXN7, CASZ1, CCND1, CCNE1, CREBBP, DUSP4, LPAR2, MAU2, MYC, NRIP1, RANBP9, TGFBR2, TNFSF10

Column: 13059_2023_2898_MOESM4_ESM.xlsx-Raw_counts_CRISPRko_2D-Gene; 13059_2023_2898_MOESM4_ESM.xlsx-Raw_counts_CRISPRko_in_vivo-Gene; 13059_2023_2898_MOESM4_ESM.xlsx-Raw_counts_CRISPRko_DNA_Damage-Unnamed_1; 13059_2023_2898_MOESM5_ESM.xlsx-MAGeCK_CRISPRko_2D-Unnamed_0; 13059_2023_2898_MOESM5_ESM.xlsx-MAGeCK_CRISPRko_in_vivo-Unnamed_0; and 1 more
Caption: and for CRISPRko screens, we selected sgRNA targeting the first exons as previously described [1**4**]  Additional file 4: Table S3. Raw counts from different CRISPR screens. Raw sequencing reads from various CRISPR screens
Genes (1413): AAMP, ABHD8, ABI3BP, ABRAXAS1, ACAT1, ACO2, ACOT12, ACTN1, ADAM15, ADAM29, ADAMTS15, ADAMTS9, ADAP2, ADCY3, ADCY9, ADGRA2, ADGRD2, ADGRG7, ADIPOR1, ADRB3, ADSL, ADSS1, AFF4, AHI1, AHRR, AKAP1, AKAP12, AKAP7, AKAP9, AKR1C1, AKR1C2, AKR1C3, AKR1C4, AKR1C8, AKT1, AKTIP, ALK, ALS2CL, ALX1, AMDHD2, AMFR, ANKFN1, ANKIB1, ANKLE1, ANKRD16, ANKRD34A, ANKRD34B, ANKRD35, ANKRD55, ANO1, ANO8, ANP32E, ANXA11, ANXA13, AOPEP, AOX1, AP2A2, AP4B1, AP5B1, APC, APH1A, APLNR, APOBEC3A, APOBEC3B, APOBEC3D, APOBEC3F, APOC1, AQP4, AQR, ARCN1, ARHGAP18, ARHGAP27, ARHGAP32, ARHGDIB, ARHGEF19, ARID2, ARL17A, ARL17B, ARL8B, ARMC3, ARMC6, ARPC2, ARRDC3, ASB13, ASB4, ASCC2, ASCL2, ASTN2, ATAD2, ATAD5, ATE1, ATF4, ATF7IP, ATG10, ATM, ATP13A1, ATP2B4, ATP5F1A, ATP5ME, ATP6V0A1, ATR, ATXN1, ATXN10, ATXN7, AZGP1, AZI2, AZIN1, B2M, B3GNT2, B3GNT4, BABAM1, BAG3, BAIAP2L2, BANF1, BARX2, BAZ1B, BBS1, BBS2, BCKDHB, BCL2L15, BDH2, BECN1, BEST2, BHLHE40, BICDL1, BMI1, BOLA1, BORCS8, BORCS8-MEF2B, BRCA1, BRCA2, BRD9, BRF2, BRIP1, BRIX1, BRMS1, BTN2A1, BTN2A2, BTN3A1, BTN3A2, BZW1, C11orf65, C11orf68, C16orf95, C1QTNF1, C21orf91, C22orf31, C5orf15, CACNA1A, CADPS, CALML3, CALML5, CALR, CANT1, CAPNS2, CARD10, CASD1, CASKIN1, CASP10, CASP8, CASZ1, CATSPER2, CATSPERB, CATSPERT, CAVIN1, CBX2, CBX4, CBX6, CBX8, CBY1, CCDC117, CCDC12, CCDC127, CCDC170, CCDC18, CCDC38, CCDC40, CCDC43, CCDC87, CCDC88C, CCDC91, CCHCR1, CCND1, CCNE1, CCNF, CCR10, CCR2, CCT3, CCT4, CCT6A, CCT7, CCT8, CD151, CD160, CD2, CD274, CD58, CDC25A, CDC27, CDC40, CDC5L, CDCA7, CDCA7L, CDH1, CDH2, CDHR5, CDK4, CDK5RAP3, CDKAL1, CDKN2A, CDYL2, CEND1, CENPO, CENPS, CENPS-CORT, CES1, CFAP251, CFL1, CFLAR, CHD1L, CHD4, CHD9, CHEK1, CHEK2, CHID1, CHML, CHMP2A, CHMP6, CHN2, CHST9, CIART, CIB4, CILP2, CIMIP2C, CIROZ, CITED4, CKMT2, CKS1B, CLBA1, CLEC18A, CLIP4, CLK1, CLK2, CLPTM1L, CLTC, CMC1, CMC2, CMSS1, CMTR2, CNTD1, CNTNAP1, COA3, COASY, COIL, COL1A2, COL26A1, COL8A1, COMMD3, COMMD3-BMI1, COMP, COPA, COPB1, COPE, COPS2, COPS4, COPS6, COPS8, COPZ1, COQ2, COQ5, CORO7, CORO7-PAM16, COX11, COX6A1, CPLX1, CPNE1, CPOX, CPSF2, CPT1A, CPVL, CRACR2B, CREB5, CREBBP, CRHR1, CRIP2, CRISPLD1, CRLF1, CRLF3, CRTC1, CSDE1, CSE1L, CSNK1E, CSRP1, CST6, CTDNEP1, CTLA4, CTSD, CTSW, CUL5, CUX1, CXXC4, CYBRD1, CYP2D7, CYP51A1, DAND5, DAP3, DCAF17, DCAKD, DCBLD2, DCLRE1B, DCPH1, DCST2, DDA1, DDAH1, DDB1, DDR1, DDX10, DDX18, DDX46, DDX49, DDX51, DEAF1, DESI1, DFFA, DGKQ, DGLUCY, DHFR, DHPS, DHRS3, DHX29, DLGAP2, DLX1, DLX2, DNAAF19, DNAJA3, DNAJC1, DNAJC27, DNAL4, DNASE1, DNASE2, DNM2, DNMT3A, DPM3, DRAP1, DRD4, DUSP4, DYDC2, DYNC1H1, DYNC1I2, DYNLL1, DYNLRB2, E2F3, EBF1, EBLN1, ECT2, ECT2L, EDEM1, EDEM2, EDN1, EEF1AKMT2, EEF2, EFEMP2, EFNA1, EFNA3, EFNA4, EFR3B, EFTUD2, EHBP1L1, EHD1, EIF1AD, EIF2B4, EIF2S2, EIF3A, EIF3B, EIF3D, EIF3F, EIF3G, EIF3H, EIF3I, EIF4A3, ELK3, ELL, ENDOV, ENPP7, ENTREP3, EOMES, EP300, EPB41L4A, EPB41L5, EPS8L2, ERAP1, ERAP2, ERBB2, ERCC1, ERGIC2, ERH, ERLIN2, ESR1, ESRRG, ETF1, ETNK2, EVI2B, EWSR1, EXO1, EXOSC10, EXPH5, EZH1, FAM114A1, FAM149B1, FAM174B, FAM91A1, FANCC, FANCM, FAR2, FARSA, FAT4, FBH1, FBLN1, FBLN5, FBXO16, FBXO31, FBXO32, FBXO8, FBXW12, FBXW9, FDPS, FERMT1, FES, FGF10, FGFR2, FH, FIBP, FILIP1L, FIS1, FKBP8, FLACC1, FLI1, FLOT1, FMNL1, FMOD, FNDC3B, FOXA1, FOXC2, FOXI1, FOXL1, FRY, FSCN2, FSTL4, FTO, FTSJ3, FURIN, G6PC3, GABBR1, GAD1, GADD45GIP1, GAL, GALNT16, GAPT, GAR1, GATA3, GATAD1, GATAD2A, GATC, GATD1, GBA1, GCAT, GCDH, GCN1, GDAP2, GDF15, GDF9, GDI2, GET3, GFOD1, GFUS, GHDC, GHR, GHSR, GLI2, GLIS2, GMIP, GNL3, GOLGA5, GOLT1A, GON4L, GORASP2, GOSR1, GOT1L1, GPATCH2, GPBP1, GPBP1L1, GPCPD1, GPR156, GPR37L1, GPR68, GRHL2, GSDME, GSE1, GSK3B, GSTCD, GSTM1, GSTM2, GSTM3, GSTM4, GSTM5, GTF2IRD2B, GTF3C4, GTPBP1, GTPBP10, GTPBP3, H2AC20, H2AC21, H2AX, H2BC13, H2BC21, H2BC5, H4C13, H4C15, H4C16, HABP2, HAO2, HAPLN4, HAT1, HAUS8, HCFC1R1, HCN1, HCN3, HCRT, HDDC3, HEATR1, HELQ, HEPACAM2, HEXIM1, HIBADH, HIPK1, HJV, HLA-A, HLF, HMOX2, HNF4G, HNRNPC, HNRNPK, HNRNPM, HNRNPU, HOMER3, HOOK2, HPSE, HRAS, HRK, HROB, HS2ST1, HSCB, HSF2, HSPA13, HSPA4, HSPA9, HSPE1, HTRA1, HYCC2, ID4, IER2, IER3, IFI30, IFNE, IFNGR1, IFNGR2, IFT172, IGFBP5, IGSF21, IL15RA, IL2RA, IL6ST, IMP3, INF2, INHBB, INSL3, INTS12, INTS9, IPO9, IQCN, IRF1, IRF2, IRF8, IRGQ, IRX3, IRX4, IRX5, IRX6, ISL1, IST1, ISYNA1, ITGA10, ITGA6, ITPK1, ITPR1, ITSN2, IYD, JADE2, JAK1, JAK2, JAZF1, JOSD1, JUNB, JUND, KANSL1, KARS1, KAT5, KCNH4, KCNJ4, KCNK7, KCNN4, KCNQ1, KCNU1, KCTD1, KDM6B, KHDC4, KIF7, KISS1, KLC1, KLF1, KLF4, KLF5, KLHDC10, KLHDC4, KLHDC7A, KLHL18, KLHL26, KLHL38, KLHL42, KLHL5, KMO, KPNB1, KRAS, KREMEN1, KRIT1, KRTCAP2, KXD1, KYAT3, L3MBTL3, LAD1, LAMA2, LGALS3BP, LGMN, LGR6, LIN54, LIX1L, LMO4, LMX1B, LNP1, LPAR2, LPCAT1, LPCAT2, LRATD2, LRRC14B, LRRC2, LRRC25, LRRC37A, LRRC37A2, LRRC3B, LRRC41, LRRC56, LRRC8B, LRRD1, LRRIQ1, LRRN2, LSM11, LSM4, LSM6, LSP1, LTO1, LURAP1, LYL1, LYPD5, MACROD1, MAEA, MAFF, MAGI3, MAN1A2, MAN2B1, MAN2C1, MANSC4, MAP1LC3A, MAP1LC3B, MAP1LC3B2, MAP1S, MAP3K1, MAP3K11, MAPT, MASP2, MAST1, MAST3, MAU2, MBLAC2, MCC, MCHR1, MCM8, MCUR1, MDC1, MDM4, MED13L, MED21, MEF2B, MEFV, MEI1, MEOX1, MEP1B, METAP2, METTL5, METTL8, MICALL1, MIEF1, MIER3, MIPOL1, MKLN1, MKRN1, MLLT10, MLX, MMD, MMP24, MOAP1, MOB2, MPP4, MRE11, MRPL10, MRPL23, MRPL34, MRPL49, MRPS18C, MRPS30, MRPS31, MRPS35, MRTFA, MSI1, MSTO1, MTERF1, MTHFD1L, MTHFSD, MTMR11, MTREX, MTX1, MUC1, MUC2, MUC6, MUS81, MUTYH, MYC, MYCT1, MYEOV, MYO9B, MYRF, NACA, NACC1, NAGLU, NAPA, NAPG, NBEAL2, NBPF10, NBPF12, NCAN, NCOA1, NDUFA13, NDUFB1, NDUFB3, NEBL, NEDD8, NEK10, NET1, NF1, NF2, NFASC, NFE2L1, NFIX, NIBAN3, NIF3L1, NIT2, NKX2-1, NKX2-8, NLRC5, NMNAT1, NNT, NOL12, NOL7, NPAT, NPHP3, NPM1, NPTXR, NR1H3, NR2C2AP, NR2F1, NR2F6, NRBF2, NRIP1, NSF, NSMCE2, NSUN2, NSUN4, NTAQ1, NTHL1, NTN4, NUDT13, NUDT17, NUDT21, NUP107, NUP133, NUP205, NUP42, NUP54, NUP93, NUP98, NXF1, NXNL1, OCEL1, OGFOD1, OLA1, OPTC, OR14J1, OR2A7, OR2J2, ORC2, OSR1, OTUD7B, OVOL1, OXLD1, PABPN1, PACS1, PAIP1, PALB2, PALM3, PAM16, PAPPA, PAX9, PBRM1, PBX4, PCBD2, PCNP, PCNX3, PDCD1, PDCD5, PDE4D, PDE4DIP, PDLIM4, PDPK1, PDZK1, PEG10, PEX1, PEX11B, PEX14, PFDN2, PFKFB3, PGLS, PGPEP1, PHB1, PHB2, PHF5A, PHLDA3, PHTF1, PIAS3, PICK1, PIDD1, PIGH, PIK3C2B, PIK3CA, PIK3R3, PILRA, PILRB, PINLYP, PITPNB, PKD1, PKLR, PKP1, PLA2G1B, PLA2G6, PLAUR, PLD1, PLEKHA1, PLEKHA6, PLEKHD1, PLEKHF1, PLEKHH1, PLEKHH3, PLEKHM1, PLEKHO1, PLEKHS1, PLOD2, PLPBP, PLVAP, PMF1, PNPLA2, PNPO, PODXL, POGLUT3, POLR1G, POLR1H, POLR2D, POLR2F, POLR2I, POLR2J, POLR2L, POLR3C, POLR3G, POLR3GL, POMC, POMGNT1, PON2, PPA2, PPFIA1, PPIE, PPIL3, PPM1K, PPM1N, PPP1CB, PPP1R12B, PPP1R13L, PPP1R15B, PPP1R9A, PPP2R1A, PPP2R1B, PPP4R3A, PRC1, PRDX2, PRICKLE2, PRKAB2, PRKCQ, PRKRIP1, PRMT7, PRPF19, PRPF3, PRPF31, PRPF38A, PRPF8, PRUNE1, PSMA1, PSMA2, PSMA3, PSMA6, PSMB2, PSMB3, PSMB7, PSMB8, PSMB9, PSMC1, PSMC2, PSMC3IP, PSMC4, PSMD1, PSMD11, PSMD6, PSMD7, PSME3, PSORS1C1, PSORS1C2, PTDSS2, PTEN, PTGER1, PTH1R, PTHLH, PTPN22, PTPN23, PTPN4, PTPRK, PVR, PXN, PYY, RAB11FIP1, RAB35, RAB3A, RAB5C, RAD23A, RAD23B, RAD50, RAD51B, RAD51C, RAD54L, RALB, RAMP2, RAN, RANBP9, RAPGEF4, RARA, RASA2, RASA4, RASSF7, RB1, RBL2, RBM17, RBM19, RBM48, RBM4B, RBM6, RBM8A, RBMXL1, RBP7, RBX1, RCCD1, RECQL, RELA, RELL1, REN, RETREG1, RETREG3, REX1BD, RFX1, RFXANK, RGS17, RHBDD3, RHOD, RHOF, RIC8A, RIN3, RMND1, RNASEH2A, RNASEH2C, RNF115, RNF135, RNF139, RNF213, RNF7, RNPEP, RPA1, RPA2, RPGRIP1L, RPL10A, RPL11, RPL12, RPL13, RPL14, RPL18, RPL18A, RPL19, RPL23A, RPL24, RPL26, RPL27, RPL3, RPL31, RPL32, RPL34, RPL35, RPL36, RPL37, RPL37A, RPL38, RPL4, RPL5, RPL6, RPL7, RPL7A, RPLP0, RPLP2, RPN2, RPS11, RPS13, RPS14, RPS15, RPS15A, RPS17, RPS18, RPS19, RPS20, RPS23, RPS24, RPS27A, RPS3, RPS3A, RPS5, RPS6, RPS6KA5, RPS7, RPS8, RPS9, RPSA, RRM1, RSBN1, RTBDN, RTN2, RUMY2, RUSC1, RUVBL1, RUVBL2, SACK1A, SAMD3, SAMD9, SAMSN1, SART1, SART3, SCAMP3, SCAMP5, SCARA5, SCT, SCTR, SCYL1, SDC1, SDHA, SDHB, SEC22B, SEC31A, SETBP1, SETD2, SETD9, SF3A1, SF3A2, SF3B1, SF3B2, SF3B3, SF3B4, SF3B5, SFMBT2, SFPQ, SGCE, SGSM3, SH3TC2, SHISA8, SIPA1, SIRT4, SIRT5, SIVA1, SKIC8, SKIDA1, SLC12A7, SLC14A2, SLC16A1, SLC22A5, SLC25A12, SLC25A13, SLC25A17, SLC25A21, SLC25A22, SLC25A26, SLC25A42, SLC26A1, SLC27A1, SLC30A8, SLC37A3, SLC38A10, SLC39A9, SLC4A7, SLC50A1, SLC6A15, SLC6A18, SLC6A19, SLC6A2, SLC6A3, SLX4, SMAD4, SMARCAL1, SMC3, SMG9, SMIM7, SMIM8, SMN2, SNRNP200, SNRNP27, SNRPD1, SNRPD2, SNRPE, SNTN, SNU13, SNUPN, SNX32, SOX13, SOX4, SP3, SP5, SPATA17, SPATA18, SPC24, SPDEF, SPDYA, SPPL2C, SPRING1, SRCAP, SREBF2, SRFBP1, SRGAP2C, SRL, SRM, SRSF1, SRSF3, SRSF9, SSBP2, SSBP4, ST13, STAT1, STAT5A, STAT5B, STH, STK10, STK11, STK38L, STRADB, STT3B, STX10, STXBP4, SUB1, SUDS3, SUGP1, SUGP2, SULT4A1, SUN2, SUPT5H, SUPT6H, SUPV3L1, SURF1, SYCE2, SYMPK, SYNE1, SYNPR, SYT8, TAB2, TACC2, TALDO1, TAP1, TAP2, TAPBPL, TARDBP, TASOR2, TAX1BP1, TBC1D1, TBC1D16, TBC1D23, TBC1D24, TBC1D31, TBX3, TBX5, TC2N, TCAF1, TCF7L2, TEF, TEFM, TENT5A, TENT5C, TERT, TET2, TFAP2A, TFAP2C, TFAP4, TFG, TFIP11, TFPI2, TGFBR2, THBS3, THOC5, THOC7, TIMM10, TLCD5, TLK1, TLR1, TLR10, TM6SF2, TMC4, TMEM101, TMEM161A, TMEM167A, TMEM184B, TMEM185B, TMEM237, TMEM244, TMEM245, TMEM254, TMEM45A, TMEM59L, TMEM69, TMEM80, TMIE, TMPRSS6, TNC, TNFRSF13C, TNFSF10, TNNI1, TNNT3, TNPO2, TNS1, TOB2, TOMM70, TOP2B, TOX3, TP53, TP53BP1, TPP2, TRAK2, TRAP1, TRAPPC2L, TRIAP1, TRIL, TRIM26, TRIM27, TRIM32, TRIM33, TRIM4, TRIM46, TRIOBP, TRIP13, TRIP6, TRIR, TRMT1, TRMT61B, TRMU, TRPS1, TRPT1, TSPAN1, TSPAN19, TSPAN4, TSPAN5, TSSK6, TTC28, TTC7B, TTLL12, TUBA1B, TUBAL3, TUBG1, TUBG2, TUBGCP2, TXNIP, TYW2, U2AF1, U2AF2, UBA52, UBD, UBE2T, UBLCP1, UCN3, UNC13A, UNC45A, UPF1, UQCRH, UQCRQ, URI1, USHBP1, USP19, USP25, USP39, UVSSA, VANGL1, VASN, VASP, VCAN, VCP, VDAC1, VEZT, VGLL3, VPS25, VPS33B, VPS45, VPS51, VPS52, WARS2, WDR12, WDR43, WDR83, WDR83OS, WNK4, WNT3, WNT7B, XAB2, XBP1, XPNPEP3, XPO1, XRCC2, XRCC5, XRCC6, XRN1, YAP1, YBEY, YJEFN3, YJU2B, YWHAZ, YY1, ZBTB2, ZBTB38, ZBTB7B, ZC3H11A, ZC3HC1, ZCCHC10, ZCCHC24, ZCCHC9, ZFP36L1, ZFPM2, ZFR, ZFYVE26, ZHX1, ZHX2, ZKSCAN8, ZMIZ1, ZNF101, ZNF155, ZNF165, ZNF207, ZNF222, ZNF230, ZNF234, ZNF283, ZNF284, ZNF311, ZNF322, ZNF334, ZNF354A, ZNF404, ZNF500, ZNF506, ZNF652, ZNF697, ZNF703, ZNF714, ZNF75A, ZNF786, ZNF823, ZNF90, ZNF93, ZNRF3, ZSCAN23, ZSCAN29, ZSCAN31, ZSWIM5
